Source: Rummagene, which extracts columns of genes from supplementary tables. Genes are given as human symbols even where the study used another organism, and not in the table's order.

Genes (30): ICAM1, IL18, PSMB10, CD14, CXCR2, IL1A, CXCL3, CDH11, CD276, CXCL2, CD68, CSF2RB, GZMK, CX3CL1, CCL13, CYBB, PDCD1LG2, LILRA5, ERBB2, HLA-DQA1, IRF2, IFNGR2, AKT1, FGF13, ZEB1, IL16, IRF7, CD79A, CD209, CXCR4
Column: ccr-21-3194_supplementary_data_supps2.xlsx-Gene_Lists-Supplemental_item
Caption: Click here for additional data file

Genes (31): CCL2, CD86, FOXP3, MARCO, GZMA, CXCL8, TLR4, S100A9, LY96, CXCL6, PTEN, IL2RB, CSF1R, MTOR, TNFSF4, CXCL10, TAP1, ITGA4, NFKBIA, CXCL9, AREG, TICAM1, CD274, TNFRSF4, TIGIT, PRF1, CD58, CLEC7A, ICOSLG, KLRK1, TNFSF10
Column: ccr-21-3194_supplementary_data_supps2.xlsx-Gene_Lists-Unnamed_1
Caption: Click here for additional data file

Genes (29): LAG3, TLR8, JAG1, E2F3, TLR3, TLR1, IL1B, CCL22, TP53, CX3CR1, CCL18, CMKLR1, VEGFA, IL2RG, CD3D, HLA-DPA1, SLAMF7, FGF18, PTPRC, ICAM2, CD247, GZMH, CD84, TLR5, CCL21, LILRB4, B2M, CCL4, EOMES
Column: ccr-21-3194_supplementary_data_supps2.xlsx-Gene_Lists-Unnamed_2
Caption: Click here for additional data file

Genes (29): ZAP70, PECAM1, CXCL13, STAT3, HAVCR2, CD5, HLA-DMB, CCL5, IL7R, IDO1, TGFB1, HLA-DRB1, CD8A, ITGAX, HLA-DMA, ITGAL, STAT4, NFKB1, CD27, TLR2, KLRD1, EGFR, FCGR2A, IRF8, CXCL5, ENTPD1, CD96, TNFRSF9, RELA
Column: ccr-21-3194_supplementary_data_supps2.xlsx-Gene_Lists-Unnamed_3
Caption: Click here for additional data file

Genes (30): FCGR1A, IRF1, IL10, CD40, CD74, PDCD1, AXL, HLA-DOB, TNF, PDGFRB, CCR5, ICAM3, TNFRSF18, CCR2, CD7, FAS, ITGAM, ADORA2A, CTLA4, CD8B, HIF1A, CXCL12, STAT1, CSF3R, KLRB1, LTB, CDH5, ITGAE, CXCL16, CD47
Column: ccr-21-3194_supplementary_data_supps2.xlsx-Gene_Lists-Unnamed_4
Caption: Click here for additional data file

Genes (31): IL21R, TNFSF8, IL2RA, NOD2, CCL19, CXCL1, CD163, TNFSF12, FCGR2B, HLA-DPB1, JAK1, CD28, NT5E, CCR4, IRF4, IL18R1, HLA-DRA, CD80, CD3E, ICOS, TLR7, IL15, CD6, VEGFC, VCAM1, CCL8, JAK2, CD4, MRC1, LCK, CXCR3
Column: ccr-21-3194_supplementary_data_supps2.xlsx-Gene_Lists-Unnamed_5
Caption: Click here for additional data file

Paper: PMC9397372
